Paper: PMC7563588
Source: Rummagene, which extracts columns of genes from supplementary tables. Genes are given as human symbols even where the study used another organism, and not in the table's order.

Column: cancers-12-02638.nxml--Target
Caption: see Table 2. We comment on their role in breast cancer metastasis in Discussion. **Table 3**  Overview of clinical trials of selected inhibitorsRELASrcCTLA4CD40LGITKCDK2PLAU
Genes (6): CD40LG, CDK2, CTLA4, ITK, PLAU, RELA
